Paper: PMC12442037
Source: Rummagene, which extracts columns of genes from supplementary tables. Genes are given as human symbols even where the study used another organism, and not in the table's order.

Column: Table1.xlsx-Table_S2-New_names_flavones
Genes (8): F5, F3, ATP5PF, F10, F2, F7, F9, F8
